Paper: PMC8749662
Gene lists read by software from the paper's tables and supplementary files (Rummagene). Names were converted to human gene symbols, whatever the organism studied; row order is not kept.

Column: animals-12-00088.nxml--Gene
Caption: PCR (qPCR) was conducted to evaluate transcript abundance using oligonucleotide primer sequences shown in **Table 1**  Primers sequences used for the analysis of relative gene expressionGAPDHBcl-2BAXNOX5SMOXSMS
Genes (6): GAPDH BCL2 NOX5 SMS BAX SMOX
